Source: Rummagene, which extracts columns of genes from supplementary tables. Genes are given as human symbols even where the study used another organism, and not in the table's order.

Genes (32): ATOH1, CREB1, CRX, CTCF, EOMES, ERG, ESRRB, FOXO1, GFI1B, HOXA3, HSF1, IRF1, JUN, KLF5, LHX2, MAX, MEF2A, MEIS1, NANOG, NF1, NFATC1, NFKB1, OLIG2, REST, SOX1, SOX4, SP1, SPI1, STAT1, TBX21, TCF12, TCF3
Column: mmc7.xlsx-zscore_DHS_pairs_50-Motif
Caption: arrows, respectively. The significance of the RE scores were computed using the bootstrapping method (**Table S7**)  Table S7. Z Scores Determined for Clustering of Motifs Enriched in Pairwise Comparisons of DHSs, Related to Figures 6 and S6

Genes (12): ELK4, ESRRB, FLI1, GATA1, GATA2, GFI1, GFI1B, LMO2, MEIS1, NANOG, RUNX1, SOX2
Column: mmc2.docx-0-Unnamed_0
Caption: data was focused on genomic regions found in at least two independent biological experiments (**Table S1**)  Table S1. Antibodies Used for ChIP Experiments and Details of Sequencing Runs; Quality Control of ChIP-Seq Experiments, Related to Figures 1 and 2

Genes (11): FLI1, GATA1, GATA2, GFI1, GFI1B, LMO2, MEIS1, POU5F1, RUNX1, SPI1, TAL1
Column: mmc2.docx-1-Antibody

Paper: PMC4780867
